Source: Rummagene, which extracts columns of genes from supplementary tables. Genes are given as human symbols even where the study used another organism, and not in the table's order.

Genes (15): PSMD1, RPS13, RPS15, RPS16, RPS17, RPS18, RPS19, RPS20, RPS21, RPS23, RPS24, RPS25, RPS26, RPS27, RPS5
Column: mmc7.xlsx-Search_summary-Unnamed_8

Paper: PMC11234194
